Paper: PMC12207598
Source: Rummagene, which extracts columns of genes from supplementary tables. Genes are given as human symbols even where the study used another organism, and not in the table's order.

Column: pp-10-2-pp-2025-0001.nxml-Table_1-Protein
Genes (5): IL33, FGF21, CX3CL1, ADA, SULT1A1
